Source: Rummagene, which extracts columns of genes from supplementary tables. Genes are given as human symbols even where the study used another organism, and not in the table's order.

Genes (71): AGTR2, ANAPC16, ATP2A2, ATP6V0E1, BOLL, CCDC124, CLSTN3, CYP2C18, DIO1, DPCD, DPH2, DRP2, ESS2, FABP3, FAM3D, FAT2, FSTL3, GNG10, GNLY, GPM6B, GPR158, GRID1, HEBP1, HECTD3, IFI27L2, IGFBP5, IL2RG, IRF9, ITSN1, KCNJ12, LAPTM4B, LRRC43, LRRC61, MAP1B, MATK, MZB1, NLRP3, NT5C3B, OAF, OGFOD2, PAX9, PITHD1, PLCG1, PP2D1, PRRG3, PTPA, PTPRJ, RILPL2, RNF208, SEC61A1, SHB, SLAMF8, SLC51A, SNX21, SPTY2D1, SRPRA, STAT1, STKLD1, STUM, TET3, TIE1, TIMCC, TIPARP, TKFC, TMCO4, TMEM161B, TMEM186, TUFT1, TXNDC16, UBB, XYLT1
Column: mmc1.xlsx-Table_S5_ceRNA_network-start

Paper: PMC13814575
